Paper: PMC12084933
Source: Rummagene, which extracts columns of genes from supplementary tables. Genes are given as human symbols even where the study used another organism, and not in the table's order.

Column: 12967_2025_6346_MOESM3_ESM.xlsx-CJ_markers-gene
Genes (1926): CUX1 POLR2J3 PSMB8 SLC25A11 SDC3 FCER1G CIB1 PSMB5 KDELR1 CMTM6 MPG UBE2D2 KIAA0930 DSTN HNRNPA1 ABHD12 TPD52 PICALM CTSS OPTN GOLGA4 EIF4EBP1 CASP1 EEF1G SLC39A1 DAB2 ARPC4 DEK ATP6V1H SERPINF1 SRP54 SLAMF8 PAK1 CMKLR1 GMPPB ASAH1 CLEC4A CD52 DYNLL1 CTNNB1 FOSB P4HB DNPH1 TRAPPC1 PGK1 CSF2RA SLC9A9 DNAJC4 PHTF2 PSAP MAN1A1 SIL1 LRP1 MAFF CEBPD SOCS3 HSBP1 TNFRSF1B DOK2 TGFBR1 CCDC88A THOP1 BIN2 SLC8A1 NOAZFP POLE4 COLGALT1 STAT3 ICAM1 SUPT4H1 LAMP5 MAD2L2 CYSLTR1 SNX5 GPRIN3 POU2F2 SLC7A7 NCKAP1L LAMP2 CD302 HSP90AA1 SEMA4A CD3E ASAP1 FCGR2B CD19 TYROBP SGPL1 VAMP8 CPNE5 DNASE1L3 DERL3 FNIP2 SETX NUB1 RGS2 USP9X CXCL16 CRTAP HAVCR2 TOR3A A2M IRF8 TAGLN2 C1orf122 YWHAB TLR4 ZFP36L1 CD300E TMEM238 CDC50A INSIG1 NENF SRSF5 CAST SMIM14 TGFBI ABHD17A HCK PDK1 TSPAN4 JCHAIN UCP2 CTSC SELENOH ADIPOR1 MYL12B H4C3 TRA2B SCT ATP5MC1 RAP1A EIF4G1 NOP53 C1QB RBMS1 YWHAZ MMP14 CCPG1 CREBRF FRMD4B STING1 CD27 GNPTAB TOMM7 SCARB2 TSTD1 SH2B3 RNH1 S100A4 TXNDC5 LIMS1 PTTG1 TXNDC17 ACSL3 CYCS PTMA RNF213 ARL5B CIAO2A NACA NR4A2 ANKRD37 CD7 RAB10 CRYL1 ETS1 DYNC1H1 HES1 TMIGD3 TM6SF1 SMIM5 BIRC3 HLA-DPB1 FUT7 CD209 HCST EHD4 TIGIT NDUFB2 UBE2M ATG101 DNAJC7 PSMB10 MTSS1 YPEL5 ALOX5 CD79B ADAM9 LTA4H RBM39 KRTCAP2 TP53I13 NDUFB6 IFNGR2 ARPC3 CDC42SE1 IRAK1 CSTA LAPTM4A TCEAL4 FAM120A ATP13A3 TNFSF12 EMP2 FCN1 TBC1D10C CD36 SH2D1A NFE2L2 PIP4K2A FAU SLC1A3 AP2S1 AHR DUSP4 UBC CSF2RB ZFAND2A DNAJC1 PTBP3 ATP6V0E1 PSMA6 SERINC1 ID2 BATF ENSA EAF2 TPI1 TPT1 FCGR3A RB1 FAM53C PPIF TACC1 HOOK3 RAB20 ATP5MC3 N4BP2L1 SNRPN GAS7 AMDHD2 YWHAE PSMB3 MAPKAPK2 SLC40A1 COPS9 NDUFA1 CORO1C HSP90AB1 GLMP DDX24 BAG1 AGTRAP UBA52 PILRA SLC25A5 CHID1 TRAPPC2L ATP5ME CLN8 SERPINB1 ATP6V1D SKAP2 ATP6V0B SLC25A24 PRKCH NOP56 HEXB BTG2 CACYBP PLXND1 HERPUD1 PRDX6 SRPRB WDFY3 BRK1 CSTB RHOA C12orf57 SLC25A3 PJA2 CLEC4E C1QC ADAM28 TTYH3 FKBP1A NR4A1 DSE RNASEH2B IFNGR1 CREB3 TMEM243 SOX4 CCDC50 GTF3C6 SEC11A GADD45GIP1 CTBS RGL1 MYO9B LYN CTNNA1 CRELD2 PLAAT3 SEC61G PLEKHO1 LACC1 IL6ST MPEG1 OFD1 DYNLRB1 LPAR6 RNF167 FOLR2 WLS UQCRFS1 RASGEF1B RAB32 GPX1 BTG1 FCGRT C2 AFF4 TMEM107 PTCRA STK4 TTC38 ITGAM CD96 NUDT16 RTN3 ANPEP PTPN7 GBP5 RDX AHCYL1 AURKAIP1 G3BP2 TALDO1 SOAT1 BANK1 FOXO3 RAC1 RENBP RASSF5 EIF3H IVNS1ABP LMAN1 PABPC1 KLRB1 LMAN2 LTB BACH1 PLIN3 SYNE2 S100A6 CYFIP1 GTF3A PTTG1IP SERPINB9 CTSZ MAF RABAC1 TMSB10 MBP F13A1 SLC20A1 CCND1 PEA15 ITGB7 ECHS1 LHFPL2 LILRB4 PTPRJ HNRNPA0 ADI1 RGS10 IDH2 CHMP4B NCF2 SPCS3 CD63 KLF13 ATP6AP2 ACTB ANP32B ENO1 CORO1A TFEC GNB1 HLA-DQA1 HSH2D DNAJA4 ASPH SPAG7 MED13L ALDH1A1 NDUFB3 UGCG CD163L1 IER3 TMEM37 SLCO2B1 PLXNB2 TNFRSF12A APBB1IP CALHM6 EPS15 ALDOA TCL1A CAPN2 LGALS2 SLC11A1 CADM1 DNASE2 COPE ABRACL MRC1 PPT1 SELENOK CORO1B OGFRL1 ZAP70 KCTD12 COL6A2 RBX1 LYZ NUP214 MIDN NICOL1 AREG PPM1G LYVE1 ACSL1 RAB34 BEX3 BTG3 RBPJ SNX18 SNX2 PCBP2 CSRNP1 TET2 PABPC4 PARP10 HEBP1 ADAMDEC1 KLRF1 HELZ ST6GAL1 CD55 RNF149 BLK C1orf54 ITGB5 ATF3 ERH EMP3 MIF4GD PTPRE ARHGDIB BUB3 CHMP5 AP3S1 FARP1 NCF4 IGFBP7 CD74 ACP5 ALOX5AP PET100 ARL8B ECH1 ZMYM2 LAPTM5 GNA15 HMGB2 OCIAD2 PGRMC2 OLR1 TXK VDAC2 MPP1 PMEPA1 ARL4C PSMB7 HLA-DMA JUNB IL2RG CCNL1 SPON2 FLNA PRDM1 TXNDC11 PIK3AP1 MZB1 ATP5PB RAB11FIP1 PSMB9 PCBD1 YBX1 CALM1 SNRPE CYB561A3 SYK PRDX2 OLFML2B TCN2 DDT CD48 C12orf75 PSMA4 CX3CR1 TNFRSF4 AGFG1 LSM10 CCT3 JUND CD68 FCHO2 FPR3 NDUFS2 PDK4 MYL12A SIRAL2 CALR PRDX5 AKR1B1 APRT SH3BGRL3 IFI44L DAAM1 AKR1A1 CREG1 TRIM44 JUN SSR2 DDIT3 RRBP1 TBC1D4 GIMAP4 TUBA1B SIGIRR UXT CHCHD10 SEC61A1 TERF2IP RAB31 ARHGAP30 RHOC VAMP5 LCK NCEH1 PKIB ECI1 DST KLF4 CD44 HLA-A KLF2 CTSL ARHGAP21 LGALS3 IER2 SKAP1 IL3RA NDUFV2 RWDD1 CD1C ARHGAP9 HNMT SPRED1 OTUD1 LMNA MCOLN1 NUCB2 PRELID1 PRMT2 UBE2J1 CD37 ARAP1 MAN2B1 DDOST SPATS2L SIRPA SELENOS ITGAE RUNX1 NFKBIZ TNFSF13B FUCA1 COL1A2 TPP1 TMEM70 CMC1 ANXA11 SUCLG1 HVCN1 SDCCAG8 HLA-E MEF2C CISD3 GLUL SLC15A3 TIMP1 EFHD2 TMEM208 CCL4 SEL1L3 PLP2 SLC2A3 IQGAP2 DDIT4 ALDH2 MACF1 SULF2 SLC9B2 ACAP1 LY86 CXCL3 PHLDA1 DBI ERP29 FLT3LG PPM1K ARHGAP24 CD59 SGK3 EPAS1 ZFAT SYTL1 SGK1 ETV5 GNB4 MIF GADD45B MS4A1 DNAJB1 CD8A SEL1L ANKRD28 CYC1 PSMD14 CAB39 SLC31A2 RAP2A SRGAP1 IRS2 NCR3 PLEC CALM3 SYAP1 DNAJB6 HMOX1 MAGT1 TLR2 SCPEP1 ACTG1 RNF13 COXFA4L3 GABARAP GGA2 BLOC1S1 ATP5F1A DPP7 ESD LGALS9 DRAM2 LGALS3BP BRI3 DUSP3 NEU1 SFT2D2 FILIP1L USF2 GLRX CD81 POLR2G CCL3 MYBL2 TNFAIP3 CDV3 PARK7 NDUFS3 TPGS2 TOMM20 DCK CCND3 PLPP5 ARRDC3 ATP5IF1 APOBEC3G GPR34 BNIP3L GZMK COX7A2L COX6A1 PNRC1 COX4I1 ARHGAP15 FUCA2 PSMB4 MYADM SPN ITM2B IFI30 AK5 ARL1 FEZ2 BLOC1S6 ADORA3 LAMTOR5 RUNX3 TGFBR2 CD79A STMN1 ELL2 NFKBID ETS2 MS4A4A CKB MSR1 PFDN5 NPL ITPR2 GSTK1 ADGRG1 EIF4A2 BSG MKNK1 LEPROT CXCL2 NFKBIA LAP3 SFMBT2 BLVRA PPP1R14B IL1B TIMM13 GAA COX7C ARL4A C5AR1 CYBA VAT1 UBE2E2 IFNAR2 BHLHE40 LY96 PKM REPIN1 ZNF90 TRAF3IP3 GNG7 BCAT1 COX6C SLC7A5 SCAMP2 CD83 HINT1 ANXA4 PLD4 SDHB THEMIS2 ZNF385A DDX3Y CCDC69 CITED2 CLEC2B CTSW SERP1 ATP6V1C1 MYDGF PMP22 HEXA UQCRQ GNG5 PTPRS H2AZ2 CIRBP PSMA2 FOXP1 ADA2 ZFYVE16 NUPR1 PER1 CTLA4 NDUFV3 LACTB RHOB NAPA MXD1 ADA B2M FUOM OAZ2 FCMR TPD52L2 PPP1R15B VPREB3 GZMH SNX3 PLAAT4 CD84 ME2 CREM NAGK FRMD4A PHKB SPAG9 POLR2I ETV6 ERN1 SAMSN1 APEX1 PTPN1 SF3B5 CLEC7A G0S2 RANBP2 PRDX3 PTMS RNASEK CNPY2 FPR1 TCEAL9 CAT PTPRC GAPDH MMP19 RAB5C GRHPR SMAP2 IL7R PMAIP1 COL6A1 UBL7 ZBP1 CARD16 PRXL2A CTSB VPS13C HSPD1 CD2 UQCC2 MDM4 EHBP1L1 S100A8 FCRLA CDC42SE2 PPP1R14A CHST12 NDUFS8 GPR65 GNG2 COX6B1 XBP1 RORA FAM107B SMS UGP2 GLIPR2 ENY2 JAML NLRP3 P2RY14 IGFBP4 PPP2CB ADAP2 ADAM17 GRN CKLF GAS6 CLEC2D IL2RB SERPING1 SNX10 N4BP2L2 DICER1 ETFB LRRC26 EVI2B NDUFA3 WDR26 SIVA1 GM2A FNDC3A MYO5A EIF3G CANX PPDPF GZMM SH2D2A FGD4 NFKBIE DSC2 QKI TMEM167A USP36 EIF1 RNF5 HNRNPK CLEC10A PLEKHO2 MFSD1 HSPA1A GNAI2 STK17B CD53 PLA2G7 NDUFB10 APMAP SNX24 PIM2 AFF1 OGT SRSF3 MARCKS SDCBP FAAP20 STX12 KLF10 NOSIP C1QBP ANXA6 MTDH ARPC1B CKS2 MZT2B JSRP1 HLA-B MGLL SERF2 TNFRSF13C SPINT2 LY6E SNRPF LAT WWP1 ATP1B3 SLIRP TBCA RNF19A PLAU SMARCB1 HLA-DQB1 NDUFS4 DRAM1 HLA-DPA1 BCL2A1 SLC38A6 TXN BIN1 EZR ALCAM MAP4K4 SLC43A2 PTAFR PLEKHM2 DAPK1 MGAT4A PDHA1 HDLBP ACADVL GSTP1 PAXX NINJ1 ARHGAP27 KCNMA1 MX1 FOXP3 ATP6V1E1 FKBP5 MLEC MAT2A TAPBPL ATP6V0D1 AKIRIN2 TSPAN13 TNFRSF18 AHNAK FCRL5 TIFA GPR183 RAP2B BAG3 RPN1 SAR1B RAPGEF1 ITGAX TMSB4X SELPLG ATP2A2 NRP2 CPNE3 C9orf78 ADGRE5 PSME1 NUDT3 TANK SF1 EIF3F GZMA ITGB2 IL2RA ARHGAP5 C1QA CCL4L2 CPM IL13RA1 HSPB1 S100A9 DHRS7 TCF12 CXCR3 NUDT22 SEPHS2 PSENEN ABHD15 EIF3K TRIR CA2 NPC2 SLC16A3 GYPC GSTO1 CFD RASSF4 NIBAN3 PDCD4 DUSP2 PLA2G15 GPM6B ATP5MK SAMD3 SYPL1 CLEC4C CCL2 PLD3 CTNND1 ENPP2 DERL1 CD86 PGAM1 SPP1 ATP5MG YWHAQ CD47 EEF1B2 FTH1 RBM47 HPGDS ZNF331 ST8SIA4 ATP5PD UPP1 SNX29 APLP2 UBL5 TRIB1 RNASET2 EIF5 TM2D2 B4GALT3 PDXK OSTF1 ZFP36L2 ATP6V1G1 GPR137B RNASE6 GLIPR1 TMED10 NDRG2 MEF2A OSTC MICOS10 ACTR2 ERLEC1 LST1 PSME2 TMED2 ARHGEF1 CHCHD2 HTRA1 GSN FBL COMMD6 OS9 COX7B H2BC21 PAPSS2 FCHSD2 KDM6B ADISSP ATG3 CNP IFITM3 SARAF TRAF4 BAZ2B GRINA PSIP1 UBE2E3 CREBL2 ACO2 RAC2 ARL8A SLC4A7 FKBP11 TUBA1C ENTPD1 TCF4 RALGDS IKZF1 FAM177A1 SUB1 KLRD1 TMED5 ATP6V0D2 MERTK KCTD5 IQGAP1 HSP90B1 OSBPL1A EPB41L2 ZSWIM6 JDP2 PDIA6 HLA-F ZFHX3 ARHGAP18 POU2AF1 MT2A SRP14 GNL3 ARPC5 GLRX3 SLC16A10 CASP10 WSB1 THBD ELOF1 RAN CYSTM1 SSR3 SLC44A2 TMBIM6 CTSD SNX9 APP ATP6V0C USO1 ARRB2 ATP5MF CD99 EPS8 MS4A6A LYST NUDT1 EIF3L NAA10 PKHD1L1 TMEM8B SLC7A8 EVA1B GIMAP7 IRF7 NISCH IDH3A TCF7 PIK3IP1 VEGFB SKIL HNRNPDL DUSP5 IFRD1 SNX6 ATP5F1D SMPD3 GADD45A NDUFA6 NGLY1 GK NDUFB5 BACC1 FABP5 RAB13 MVP ZNF428 HBEGF COL1A1 TRABD TPCN1 FAM162A SPCS1 PDE4DIP DAZAP2 NMT1 PYGL RHEB AAK1 LDLRAD4 RSRP1 PPIA PDIA4 MDH2 MITF TLE5 SLC25A4 ATP5F1B PPIB FN1 PHB1 NDUFB8 TXN2 ISG20 EDF1 BASP1 CYTIP RPN2 CYBB TMCO1 PLEK COX5A TMEM176B COTL1 GDE1 CREB3L2 JTB H1-10 TGFB1 TM9SF2 STK17A COXFA4 GBP2 RGS1 PDIA3 PYHIN1 PRCP MTPN PRKCB ATP6V1F PIM3 MATK CFL1 CD160 HLA-DQA2 B4GALT1 SIGLEC15 LGMN MARCKSL1 SMIM30 VSIG4 DBNL C1orf162 GNPDA1 MCL1 PARP14 FMNL2 GDI2 MIS18BP1 SRM CST7 ANXA1 TCOF1 XCL2 PDGFC PPP1R7 KLRC1 HLA-C NANS GNAQ MANBA EEF2 SPIB LYAR CD38 SNU13 HIGD1A EGR1 LRRC25 MNDA TCIRG1 CALM2 NME1 EML4 GRSF1 PLBD1 SLC25A44 NFKB1 CCDC47 GNLY CLIC1 STX11 SELENOP WDR45B CST3 CLPTM1L TNFSF10 MMP9 NRDC NTAN1 TMEM14C MSRB2 IER5L JMJD1C ITM2A HMGN3 FOSL2 A1BG PPP1R2 SRSF7 PLSCR1 HSPA1B PPP1CA PHB2 CNPY3 CD3G ZFP36 SKP1 IL10 PTGDS FYB1 NAP1L1 RALY YWHAH FCER2 SELENOT POLR2L GMPPA ITSN1 ANAPC16 ANKH ACP2 CD69 TGIF1 PLAC8 CYTH4 NUCB1 LBH SLC15A4 THOC2 ZNF706 SNRPD2 HOMER3 CUTA FCGR2A PACSIN1 PYCARD UBB ATP6V1A RBBP4 TNFRSF1A SNRPB RNASE1 ID3 SYNGR2 UQCR10 MANF CLEC12A UQCRH RHOH LPCAT2 ZEB2 FBP1 ARID3A CDK2AP2 CKAP4 BTF3 FCRL6 NABP1 SLC43A3 TREM2 TNFAIP2 NDUFAB1 PRNP LAMP1 ANXA2 KDELR2 H3-3B ZCRB1 ATP6AP1 EPN1 AOAH SMIM3 SIT1 VPS35 GZMB PLTP ABL2 MGST3 TIMP2 HLA-DRA UQCR11 APOBEC3C EIF3E TNFRSF21 PHACTR1 ISG15 PHYKPL ACTN1 RHOQ SAT1 TSC22D3 ARF6 TENT5C CYB5R1 SIDT1 CFP CLIC3 GRB2 EFR3A VEGFA MAFB EEA1 WDR83OS PCSK7 ADCY7 MLF2 GALNT1 TMEM176A GLA SUSD1 PHPT1 NCOA4 PPA1 SCN1B APOE TAP1 DDX5 RCSD1 NDUFV1 ZFAND5 FXYD5 NADK PREX1 TP53INP1 NOP58 NRP1 RBM3 UFM1 SIRPG DCPS LILRB5 NFIC SLC38A1 TFRC EMILIN2 PFKFB3 GNAS HSPA8 NSA2 ATOX1 ARL6IP5 CEBPB HM13 CYRIA NR3C1 EPB41L3 STOM ALKBH7 EIF4A3 SHD YBX3 IRF2BP2 TMEM109 FYN CXCR6 CAPZA2 SPI1 MCRIP2 MGAT1 RABGAP1L PNOC ATP5F1E COX8A GOLIM4 JAK1 NOPCHAP1 NAAA LSP1 NDUFA9 MANEA HINT2 NBEAL1 APOC1 TIPARP FERMT3 CHD9 EPSTI1 CSF1R ATF6 DNAJB11 ATP6V1B2 DDX18 SGMS1 C1orf56 AZIN1 ATP5MC2 DUSP1 EEF1A1 LIPA EIF1AY HADHB HLA-DRB1 CCDC12 EVL PRF1 RNPS1 FGL2 BUD23 COMT GCA EPHX1 UBAC1 GPR155 ZDHHC4 SPOCK2 FKBP2 SDF4 HYOU1 GAL3ST4 SEC14L1 NME2 MDH1 DUSP23 SPATS2 NDUFA7 METRNL UQCRB MAP3K8 HSD17B12 TBXAS1 IGSF6 AP1B1 AKR7A2 SPAG4 NDUFB1 CNN2 PLXNC1 RHOF CYRIB IL32 CXCL8 MDFIC SLAMF7 PBXIP1 PTRHD1 FGR MYO1F TNS3 DOCK4 HSD17B4 CD247 ZNF106 ICOS BMP2K TPST2 ATP1B1 SVIP FGFBP2 ERGIC3 REL SLC3A2 VASP MAP3K2 LDHA SELENOM IGF1 SAP30BP RBMX FCGR1A RHOG FAM91A1 DMXL2 NUFIP2 LEPROTL1 UQCRC2 TBC1D14 ATP5PO RANBP1 GHITM ELOB VAMP2 ABCA1 RNF126 CD8B PRDX1 PAIP1 AP1S2 SMPDL3A SEC61B WNK1 TGOLN2 RUNX2 TSPAN33 ZNF593 S100A10 PECAM1 TAX1BP3 SOD2 ARPC2 VIM LGALS1 SLC18B1 RTN4 MEI1 FKBP15 PTGDR MS4A7 SMCO4 TSPO HSPA5 CYBRD1 SUN2 ANKRD12 RASD1 SCAND1 CD3D PARL YTHDF3 TMEM123 AIF1 VKORC1 DAPP1 ODC1 RALA H3-3A ALG5 CCDC186 MGST2 IRF1 LTC4S TMX1 BCL11A FBXW7 CD300A LYSMD2 SSR4 TUBA4A BST2 OPN3 SUMO1 SWAP70 LSM7 TAMALIN PRMT9 GPSM3 NEK8 LSM5 OST4 CPVL RACK1 UNC93B1 SRGN SOD1 LITAF HIF1A BTN3A2 CBX3 CTNNBIP1 LCP1 ABCC5 AP2A2 MTHFD2 CTSH ATP2B1 DNAJC3 CIITA NDUFA8 CTSK CHMP1B NR4A3 HMGN1 IDH3G TSPYL2 ST6GALNAC4 LAIR1 ATP5PF MZT2A PLEKHA2 PIM1 ICAM3 NPM1 SIGLEC1 TUBB4B NDUFA13 HLA-DMB LIMD2 CD4 LAMTOR2 GOLGB1 VOPP1 DNAJA1 PRDX4 HLA-DRB5 TYMP GLB1 GNA13 TMED9 OTULINL AQP3 SUMO2 CAPG LILRA4 S100A12 UQCRC1 FNDC3B IFITM1 MAP1A SQSTM1 IDS CEP350 LCP2 IGFLR1 NME4 SLC25A6 P4HA1 SDF2L1 PPP2R5C NFATC1 TPM2 NCOR2 KLF6 NAMPT ARL6IP1 IL18 NRIP1 ACER3 SELL NDUFA10 DPYSL2 ATG7 C3AR1 GNS SLC35E1 MLX COX7A2 DDAH2 SFT2D1 RIPOR2 ARSA PUM1 ADAM8 CAMK1 UBE2B FTL CEBPA NHERF1 CD40 GAPT OAZ1 PFN1 TMA7 CPQ NPTN OXR1 CTSA HMGA1 IFNG BID CD2AP CD14 APPL1 SEC11C ARID5B VSIR PSTPIP1 PPP1R18 TMED3 DNAJB9 VMP1 MORF4L2 RUBCN CDKN1A TNFRSF9 SPCS2 CD33 C6orf62 MKNK2 SAMHD1 HLA-DOA LMO2 TBCB S100A11 EMB BBLN DUSP6 KMT2C NAGA GPX4 CEP170 TKT CD163 KYNU CXCR4 FOS TUFM NDUFS7 TSC22D1 PTPN12 STX7 SNRNP25 FCER1A NDUFAF3 NDUFB4 NDUFS5 LTAP1 TAOK1 ITM2C ZYX COL3A1 IER5 HCFC1R1 GASK1B HOPX GABARAPL2 CXXC5 GPNMB BLVRB NAIP NKG7 BOLA3 RIN2 PLEKHB2 CCL5 GATA3 IRF4 PTPN4 ATP6V0A1 CIAO2B HNRNPU CD93 TNIP1 NDUFA12 EIF2S2 VDAC1 SF3B1 SPARC HSPH1 TXNDC15 RAP1B PGLS GMFG TXNIP AKNA ABI3 NHP2 HNRNPA2B1 CALU CCNI SOCS1 OLFML3 IDH1 TLR7 SERPINB6 PEPD RNF130 ARPC5L CHPF IFITM2 NDUFS6 ITGAV H1-2 SRSF2 TMEM258 CRIP1 ME1 CDKN2D BCAS2 CCR1 ATP5MJ NCF1 TASL COX5B ANXA5 PLIN2 STXBP2 CPEB4 LAMTOR4 TNFRSF17 CLTC NDUFB7 STAB1 BLNK PLAUR EIF4A1 EEF1D SERPINA1 VCAN CSF3R LDHB CD164 RGCC KIF1B CLTA COLEC12 PLXDC2 SASH1 MACROH2A1 CD9 H2AC6 CD24 ICAM2 HSPA6 ERCC1 ENG LPP RIPK2 ATP5F1C PPP1R15A CCL3L1 SH3BGRL MYL6 CCND2 MFSD12 PNISR SMDT1 STX4 WASHC4 GATM S1PR5 LILRB2 ARL2 DCN

Column: 12967_2025_6346_MOESM6_ESM.xlsx-T_markers-Gene
Genes (414): PTPRC SAT1 KLRB1 CD48 TIGIT DUSP2 TNFRSF18 CDV3 PSMB10 SRSF7 SIRPG HNRNPA1 NDFIP1 EEF1A1 UBB CYRIB ABI3 CST7 CTSC GTF3C6 CMTM6 PPM1G RAC2 TNFRSF4 CAP1 COMMD6 PARK7 PRELID1 GPR183 TPM4 EPSTI1 TOMM7 PHTF2 HLA-DPA1 TANK DBI FAU ARPC1B MT2A G3BP2 LEPROTL1 MIF COX8A TPT1 ZNF90 UBC SH2D1A STK17B POLR2J3 OCIAD2 PPP1R7 XBP1 UBA52 PLAC8 SRGN HLA-E NDUFB2 APRT HLA-DQB1 CTSW PTPN4 EIF3F BTG1 VAMP5 UQCRB NBEAL1 TXN FCER1G CLIC1 ARHGAP15 SUN2 MYDGF PIM2 FGFBP2 TCEA1 PKM ID2 EIF3L CD27 EIF3H GSTK1 SUMO2 FLNA GSTP1 NKG7 NACA TPST2 SIT1 KLRF1 PSAP LGALS1 CCL4 UCP2 STAT1 IFNG ANXA5 EIF1B IFITM2 NOP58 IL32 SLC2A3 ITGB2 FYB1 CD53 PRMT2 FTH1 ELOB ABHD17A RHOH SELL CXCR6 GTF3A CYBA IER2 TNFAIP3 CACYBP CXCR4 NAMPT CD7 FCRL6 JUN C1orf162 GAPDH SPON2 FOS IGFBP7 COTL1 PHPT1 SERP1 PLAAT4 PDIA6 FGR HLA-B VCP HLA-A MYL12A CCND3 CD74 GADD45B XCL2 BSG EIF1AX PBXIP1 COX17 TGFB1 OAZ1 PRNP DUSP4 GATA3 ANXA1 ST13 GNLY LGALS3 RGS2 SDF4 NSA2 VDAC1 KLRD1 EML4 PFDN5 ARID5B TMEM123 MZT2B NR3C1 TCF7 APMAP ARPC5L TXNIP YPEL5 ACP5 MBP SEC11C HMGN3 CNN2 SOCS3 GLRX BATF RNF213 CD164 PMAIP1 SLC25A6 BBLN LY6E CREM ATP5MG MAF CHST12 ALOX5AP FXYD5 EIF3M TXK CTLA4 HCST CXCR3 SPOCK2 LITAF ANP32A PRDM1 PPA1 LAMP1 GBP5 RNASET2 SAMD3 COX4I1 NDUFV2 TUBA4A NICOL1 NOL7 P4HB CD3D HLA-DPB1 BTG3 BTN3A2 TMED9 NPM1 MYO1F RHOC BCAS2 VMP1 LSP1 RSL1D1 TMSB10 ITM2C PAK2 S100A4 DNPH1 ZFP36L2 PIM3 RAP1B C1QBP SELENOT IFITM3 SOD1 EIF4B NHERF1 PGAM1 OPTN FKBP1A DOK2 TNFRSF1B GZMB RAB11FIP1 PRDX1 APOBEC3G ERP29 SCP2 HSPD1 CLIC3 ARPC4 HLA-DMA UBE2B ARL6IP5 HLA-DRA CCL5 GBP2 CD8B EEF1D GZMM CARD16 CCNI CCL3 GZMK RGS1 TNFRSF9 TYROBP PEBP1 CMPK1 IFI6 ATP5IF1 BTF3 BIRC3 AKIRIN2 CD160 NCOR2 IL7R PSIP1 NOP53 STING1 LTB EFHD2 EIF3E PIM1 CD300A PPP1R18 PABPC1 CD52 S100A10 CD4 CORO1B ADGRG1 TOMM20 EEF1G POLR2G NDUFC1 UXT GPR65 LMNA PIK3IP1 KLRC1 CD247 HOPX SQSTM1 ZFAND5 CDC42SE1 NAP1L1 TYMP NDUFS5 HLA-C VIM PDIA3 GPSM3 CFL1 PSMB3 HSP90AA1 CCND2 HSPA1A FLT3LG ZEB2 FBL PSMA5 IL2RB STOM ATP5MC2 CX3CR1 PYHIN1 RACK1 OST4 MATK IL2RA FCGR3A SMDT1 SARAF S1PR5 ARHGAP9 SYTL1 IFITM1 ATP5F1E CD2 STAT3 EEF1B2 GLIPR2 CHMP2A ENO1 C12orf75 DNAJA1 APOBEC3C CD8A GADD45A PTTG1 SPN RGCC MYL6 ITM2A CD69 EEF2 ZAP70 LYAR RGS10 FOXP3 COX7C CASP1 TBC1D4 YBX1 HSPA1B ZFP36L1 GZMH HERPUD1 PLP2 NCR3 LDHB OSTF1 HLA-DRB1 CALM3 SUB1 SMAP2 GZMA HNRNPA3 C1orf56 CD63 PPP1CA CTSD JAK1 ARPC2 PRF1 CD79B POLR2L CLEC2B PHLDA1 GNG2 RAP1A HINT1 PLEK BIN2 PTGDR CD3G BST2 TTC38 FOXP1 PRDX2 ANP32B COX5A PFN1 YWHAB ICOS ACTB CMC1 GSTO1 DHRS7 UGP2 JUNB CD3E SAMSN1 CCL4L2 NOSIP

Column: 12967_2025_6346_MOESM10_ESM.xlsx-M_markers-Gene
Genes (1052): JUNB CST3 CD300E PDK4 STK4 SMPDL3A MDH2 ETFB COL6A2 LGALS1 SPINT2 SRP14 SFMBT2 GLIPR2 CLNS1A NCEH1 SRSF2 CYBRD1 PTRHD1 SRSF7 COX7C COX6C RDX ANKRD28 MEF2C ATP1B3 GPR183 HNRNPM POLR2L SLC11A1 DNAJA1 PMP22 SH3BGRL3 TMIGD3 WASHC4 THOP1 SLC25A3 MS4A7 RNF13 HLA-C LYVE1 NCF1 HERPUD1 CPVL ARPC2 COX6B1 HLA-E RGCC EIF3F CD9 SLC18B1 SRGN CXCR4 WLS TCN2 NINJ1 HES1 HSPH1 EZR HIF1A DUSP1 MTHFD2 CCNH SLC16A10 CD44 PPP1R15B EIF3H SIRPA IFITM2 NRP2 WDFY3 BASP1 SERPINA1 NDUFS5 G0S2 CALM1 PPA1 UBB HLA-DPA1 ATP6V1A AFF1 IRS2 UQCRC2 LILRB4 ZFAND5 SNX10 CYBA CD68 VPS13C TNFRSF1A LIPA FKBP5 UGCG CTNNBIP1 IL13RA1 SPATS2L ENSA AKR1B1 PIK3R1 CHMP1B AKAP13 LSP1 EPAS1 GNPDA1 NAAA TSPAN4 SELENOP EPS8 CYSTM1 CD36 CIITA SLC9A9 ASAH1 SERP1 PCBD1 MFSD1 YBX1 LAMTOR4 HLA-DOA FCHSD2 TNS3 CTSH ATP5MK CYCS MYLIP UQCRC1 LYZ TRAPPC6A IFITM3 SRRM2 MCRIP2 IGF1 ATP5MG NUB1 PDIA3 SLC25A6 NPC2 TACC1 PPP1R10 MGST3 GNAS CELF2 CD209 DNAJB1 CD55 ANPEP MNDA TNFAIP3 CSF2RA JDP2 FNIP2 PLXND1 FPR1 SCARB2 VASP PLAU MAFF CCL3L1 VIM LITAF CCND1 MKNK1 PHB2 MATK TNFRSF21 ZNF644 LACC1 FAU VAT1 IER2 DCK PLP2 CTSD EMB ALCAM IL1B OAZ1 EPB41L3 MAP4K4 PEA15 ATP5F1E FCER1A STOM ITGB2 ST6GAL1 C1QA IL2RA COMMD6 KYNU ID3 IL2RG COLEC12 IL18 CYFIP1 UQCRH IVNS1ABP NFATC1 ATP6V1B2 TSPO SUB1 CA2 TUBA1A COL6A1 TIPARP AKAP9 SEC61G SLCO2B1 NDUFS7 CISD3 CD59 ARHGAP18 TIMP1 FUCA1 POLE4 TNFRSF12A PFN1 HSPA1B TMEM258 MARCKSL1 AHR NDRG2 FOS PLXDC2 RTN4 NBEAL1 ATP5MC3 UNC93B1 ARIH1 METRNL CTSC HLA-DRB5 FEZ2 ADAP2 CTSZ MAT2A LST1 RAP2A CLEC10A PSMD14 FOSB LTA4H LRP1 NDUFV3 PPT1 B4GALT1 TCEAL9 ACTG1 CNBP HMGA1 CPM DST ISG15 IFRD1 HCK KLF4 CD86 ZFAND2A SLC25A5 RB1 MCL1 GPSM3 PRRC2C NDUFB4 REL ETV5 LPAR6 GCC2 SOCS3 ZNF331 SGPL1 HLA-DQA2 NCF2 BTG2 CD52 CCNL1 BANF1 AK5 PABPC1 JMJD1C PIM3 ATP6V1H ANXA1 IFNGR1 ALOX5AP TMA7 BACC1 JAML DAPP1 HNRNPA1 CPEB4 TANK CLTC NOP53 PER1 CHCHD10 FCGR2B HSP90B1 HMGN1 C1QC ICAM1 NAMPT NDUFAB1 ATP6V1G1 PTPRE RACK1 EPS15 EIF4A3 ARF6 TPGS2 SNX2 ELOB HLA-DPB1 NFKBIA PTMA DSE FCGRT CREB3L2 MAF GOLIM4 ARL4C EEF1B2 PSME2 MITF MIF TGFBR2 ATF6 APRT NDUFS4 CSTA THBD NFKB1 MTSS1 QKI NFKBID LIMD2 ARL6IP1 FGL2 GSTP1 NRP1 NME1 RRBP1 LPCAT2 UQCR11 SDC3 GAS6 CXCL16 SOD1 NDUFB8 UQCR10 HCFC1R1 IQGAP2 PSTPIP1 ALKBH7 IRF2BP2 NAP1L1 ZFYVE16 SCN1B PGAM1 TFRC TM6SF1 RBM39 EIF4A1 MS4A6A FCGR2A EIF3E GLMP SYNGR2 ITGA4 HOMER3 NDUFA1 RBM47 CCL2 NDUFB1 FOLR2 SLC3A2 FMNL2 C3AR1 HLA-DRA TAGLN2 MYO9B ATP5F1A HBEGF AP2A2 TOMM7 SLC38A6 SLC15A3 ADORA3 CITED2 PLEKHA2 EPSTI1 SQSTM1 PLAUR PHKB FOXN3 STAT1 ARPC1B CD302 SLC25A44 PLD3 TMSB10 FCGR1A TNIP1 S100A10 HCST HPGDS RAB11FIP1 TRIB1 IL6ST TMEM176B PLEKHO2 FARP1 SLC9B2 CD163 DDX3Y ADAM9 ATP5F1B DAPK1 MCOLN1 ACO2 PLTP FAM53C SSR3 ATP6V1D PTPN1 CTSB DSTN UQCC2 CCL4L2 CCL3 S100A9 NDUFB2 NDUFA10 MPEG1 ELL2 UBC BLVRB RAN S100A4 UPP1 MYL6 NDUFS8 CFL1 IL10 CYC1 ACTN1 HSPA5 SLC4A7 CREM SLC39A1 PLEKHO1 PTPN2 RPN2 RASGEF1B NUFIP2 GATM EIF1 OSBPL1A ETS2 UBL5 HMOX1 TIMP2 SPP1 CCDC88A PKM DUSP2 DDIT4 UQCRQ MIDN SDCBP LDHA F13A1 NAIP PNRC1 GDI2 ARHGAP5 NEU1 CEBPA ARL5B TMEM109 RALA S100A12 C1orf54 TREM2 CREBL2 AREG TRA2B DCN CD1C RGL1 NDUFS3 DDIT3 NABP1 RBMS1 PKIB ABCC5 HDLBP MAN1A1 CLK1 MT2A HELZ DYNLL1 LAP3 GRN RAB13 NUDT1 CSF3R CORO1A KLF2 MARCKS TLR7 NME2 CLEC12A C1orf162 GAA TMED3 VCAN EEF2 A2M NFIC EVI2B EIF5 IDI1 LHFPL2 TAMALIN DDOST ATP6V1F ENO1 APOC1 XBP1 PPDPF GSN SOD2 VDAC2 PDIA4 UQCRFS1 AGTRAP GHITM PHB1 INSIG1 C2 UBE2E2 NDUFA6 CLEC4E TPP1 MZT2A MICOS10 TGFBR1 NR4A2 NPM1 CREBRF COX6A1 JUND TCF4 ATP6V0D2 GYPC FBP1 CANX FYB1 HINT1 GLUL TXNIP SUCLG1 ATF3 C5AR1 P4HA1 EIF3D ZFP36L1 CD83 RAC2 WNK1 ATP5PF JUN LY6E IQGAP1 DYNC1H1 LILRB5 FRMD4B CEP350 RUNX1 ITGAV PRKACB DDX5 ASPH PRDM1 CAPN2 FLNA S100A11 ME1 MDH1 LDHB ITSN1 DNAJA4 KLF10 FOXO3 CD74 COX5A KDM6B FCER1G GOLGA4 C6orf62 ATP5F1C HNMT LILRB2 SERPINB9 MS4A4A TOMM20 TAP1 HNRNPA0 MPP1 FGR HLA-DMA ATP2A2 COTL1 C1QB STXBP2 CMKLR1 ATP6V0E1 HEXA CALU PARK7 TYROBP MGLL TTYH3 RWDD1 AFF4 SYAP1 CALM2 AMDHD2 UBAC2 S100A8 ARHGDIB NDUFV1 NUCLEOLIN RGS2 BTF3 PYCARD WWP1 RAB31 PTGER4 TGFBI HLA-B GPNMB ATP5PD ZBTB38 IER5L LPIN2 CD93 CD4 CTSL MEF2A MMP9 PPP1R14B DNASE2 CUTA ATP6V0C MMP14 TSPAN33 ATP5MF SIGLEC1 IGFLR1 LAMP2 VSIR TMSB4X RAPGEF1 SEMA4A CD84 IDH2 PRDX2 HNRNPU DNAJB6 H3-3B KLF6 CARD16 CLIC1 POLR2A CXCL3 FUS ATP5MJ FAM162A BRD2 CTSS PDGFC GPR34 RIPK2 GOLGB1 MTDH NUP214 IER3 BHLHE40 BBLN FCN1 CNN2 HAVCR2 SERTAD1 RNASE1 DPP7 LGALS3BP TBCA NDUFV2 FPR3 ATP1B1 NRIP1 ATP5PO VSIG4 TXNDC17 PTPRC CFP NR4A1 UQCRB TCIRG1 CD48 ADAM28 LGALS3 H2AZ2 DDX21 TNFAIP2 DDX24 KCTD12 WDR45B CHCHD2 PPP1R15A ATRX CD63 NDUFB10 TNFAIP8 HSPD1 SERINC1 ADAMDEC1 BAG3 IDH1 ITGB5 MAP3K8 FAM133B APOE PLA2G15 IER5 PABPC4 TOB1 OLR1 STAB1 MGAT4A ALDH9A1 FAM91A1 RAP2B STK17B USP9X ATOX1 BCL2A1 RANBP2 UBXN1 ATM CCDC107 ITM2B LTC4S SRM LCP2 CKB HSPA6 ADISSP ARHGAP21 SAT1 SLC1A3 APLP2 GLA CYRIB DAZAP2 TLR4 PPIB YWHAH ANXA2 MACF1 ABCA1 RNASE6 IGFBP4 OTULINL GADD45B SASH1 EEF1D LMNA ABL2 IL7R CD37 VDAC1 H3-3A POU2F2 OTUD1 CLEC7A CASP1 ATP6V1E1 PSAP MSR1 FKBP1A CIB1 SGK1 PLA2G7 PRELID1 SNX9 PPIA LGALS2 SLAMF8 NFE2L2 COX5B VOPP1 COX7A2 NDUFB5 COXFA4 PRNP IRF8 TCF12 USP36 SNX24 NISCH PLAC8 SDHB SNX3 OST4 HTRA1 C1QBP SWAP70 ACP2 GM2A HLA-DQB1 EIF3G ERCC1 GLRX TYMP NUPR1 IFI30 NHP2 FCHO2 CYTIP ALDOA PDE4DIP AIF1 PLEKHM2 CSTB ATP6V1C1 PLSCR1 SET CYBB ZFP36 RAB32 SELENOK CCT3 CRIP1 ITPR2 SLC7A8 PMAIP1 MIF4GD CTSK TXN TBC1D14 EEF1A1 EEF1G CCL4 PAPSS2 ATP5ME CLN8 YBX3 MLX MMP19 RALGDS GNA13 ADCY7 ABHD12 LYST ARF5 ARRDC3 DOCK10 TFEC ALDH1A1 BAZ2B ALDH2 ZFHX3 NCF4 GMFG CFD UBA52 GPRIN3 SH2B3 KCNMA1 EVA1B GLRX3 ENG RGS10 SCAMP2 PFKFB3 NDUFA12 ANKRD37 SIGLEC15 ATP6V0B ATP5MC2 ID2 CD163L1 TAGAP OLFML2B BOLA3 AP1S2 DDX3X ENPP2 SNX6 SERF2 SLC40A1 SKIL TUBA1B CALHM6 HLA-A EIF3K COXFA4L3 HSP90AA1 MRC1 SGMS1 MYO1F TPCN1 GCA COX7B GTF2B PAK1 TMEM37 CD14 PHPT1 DOCK4 TKT UBE2S ANKRD12 WSB1 AP1B1 SPRED1 DSC2 CEP170 COLGALT1 ANKH LAMP1 COX8A RNASET2 CST7 EPHX1 NR4A3 LGMN TSC22D1 MERTK ACP5 RAB20 LCP1 PFDN5 NDUFA8 ACTB CSRNP1 FTL MACROH2A1 ADAM8 FILIP1L NOPCHAP1 PSMB9 PDE4B FRMD4A APEX1 ATP6V0A1 MAFB CDC37 SLC8A1 TUBB4B EIF3L BMP2K S100A6 CKLF CSF1R BEX3 GK HLA-DRB1 RHOB AOAH RNASEK CRYL1 TMEM176A TMEM70 DDT FTH1 MYO5A COX7A2L PHACTR1 KIF1B FOSL2 PET100 NPL EPB41L2 BIRC3 ARL4A RAC1 SNX29 CHID1 PRMT9 SRGAP1 HLA-DMB RIN2 SELENOH RSL1D1 CDKN1A B2M MGAT1 HSP90AB1 COX4I1 GAL3ST4 MKNK2 GPR155 NACA ST3GAL1 CREG1 AURKAIP1 TGIF1 DAB2 OXR1 SPARC NFKBIZ GAPDH SAMHD1 CD81 NLRP3 CEBPD ZEB2 LAIR1 EMP3 ATP5F1D CTNND1 HSPB1 HLA-DQA1 FN1 PDHA1 NCOA4 RGS1 EMP2 BTG1 SERPING1 EGR1 CEBPB ZFP36L2 TNFSF10 CXCL8 GNPTAB TNFSF12 CXCL2 RASSF4 DNAJC4 HSPA1A HMGB2 GPX1 NIPBL ATP5MC1 ZSWIM6 HSPA8 OLFML3 VEGFA
